Paper: PMC11056546 (part 1 of 4)
Source: Rummagene, which extracts columns of genes from supplementary tables. Genes are given as human symbols even where the study used another organism, and not in the table's order.

Column: Table_1.xlsx-Supplementary_S1-WGCNA_Genes
Genes (792): SSX2IP, GABBR1, LIN7C, SLC22A17, SHQ1, CEP76, DUOX2, PSMD12, CDK4, FKBP14, DERL1, COMMD2, MRPL9, BBLN, ZMAT2, SUSD5, TRAPPC8, ISYNA1, SCFD1, BET1, SPDYE8, TSR1, NUDCD2, C10orf88, HNRNPM, TM2D1, RAB1A, DDX47, CLINT1, PLEKHG3, ETF1, ZDHHC17, SNX21, SUV39H2, CSTF2, RAD23B, SPDYE5, G3BP1, PTS, TMEM161B, METTL18, MRPL18, CAAP1, NUP155, ZNF562, NUP160, OGFOD1, SNW1, STX18, VMA21, OTUD4, SLC30A5, CHMP1B, PDE9A, RSRC2, UBE2F, BRD3, SSR1, EIF5A2, SSR3, KRAS, FANCF, SMNDC1, TIMM8A, VAPA, ERH, COL19A1, NOL7, RBM7, HDAC10, TFAM, AGAP1, MOSMO, SPDYE1, SNRPE, TRAF6, BTBD3, CLDND1, GOSR1, RBKS, SREK1IP1, USP15, UTP23, CHRD, INTS7, AP3M1, CSTF1, CEP72, PSMD14, CBX3, SLK, DIABLO, MTREX, FTSJ3, PRMT3, URI1, MORF4L2, DDX18, BCAP29, SLC31A1, PAPOLA, LRRC4B, TTI2, AHSA1, ABHD17B, RNF7, UBE2N, HAT1, DPH3, RAB14, PIPOX, MOB1A, USP7, ZNF286A, WDR82, CPSF3, SNRPD1, SCYL2, CYTL1, RXYLT1, COIL, SAP18, SRP54, GCHFR, C10orf67, DCUN1D4, GRPEL1, ALG8, SULT1A1, BDP1, SSH3, PSME3, PPP6C, WBP11, ELAVL1, RNMT, TNPO1, ASB7, ZNF195, MAPK14, CARNMT1, CNOT2, NKAPL, POLR1F, PPP2R5E, CDH7, GHDC, RYR1, EXOSC9, MED20, SLC2A13, SPPL2A, HOXD9, YY2, RALB, ZBTB9, TRAPPC1, INTS12, LGI4, ZNF35, ATG3, MTMR6, CCDC47, RNF8, IPO7, HSPD1, RHEB, YWHAB, DPY19L1, PRND, LRRC4C, ARPC5L, MIOS, EPRS1, ARFGEF1, EGFL6, DCTN5, MGAT3, ZDHHC13, SYAP1, RPS6KB1, EPS8L2, PRKAA1, MTRR, EXOC8, DIS3, UTP3, ZNG1E, CSTF3, IQCN, GRPEL2, ADAM10, RNF185, ZNF565, CRTC1, SLC30A6, TRMT10C, ZNF518B, PITHD1, NECAP1, HSPE1, CNEP1R1, CA13, HSPA14, NXF3, EIF5, TRA2A, USP47, EMC7, EIF3M, HYPK, ZNF830, DNAJC10, DCUN1D5, CEBPZ, TP53RK, MRPL14, NSFL1C, THRA, UBE2D3, MLLT6, UBXN2B, CD55, RND3, CACNA1A, PRPF40A, SMYD5, MRFAP1, VPS29, UBAC2, ABTB1, TAF7, MAGOH, RBM34, RAB7A, PANK3, ARMC1, GSPT1, HSPA4, HIKESHI, SLAIN2, CFAP92, GDI2, FBXO11, DARS1, ZNF416, NAA20, RSBN1L, ZNF583, UBR7, CGRRF1, ACOT9, SNRPF, TMCO1, TRO, UBXN2A, G3BP2, MPZL3, SDF2, CRKL, MAP1LC3B2, PPP2R3C, RNGTT, BCLAF1, FZD3, PYROXD1, VCPIP1, CRCP, VMA12, ORAI3, DNAJC7, METTL4, GASK1A, DDX28, SPCS2, HNRNPU, BTF3L4, TXNDC12, IDI1, MARS2, PRPF39, ATP6V1C1, UBE2W, MIB1, TUBG2, RNF4, PALS1, SACM1L, KLHL15, VTA1, UFC1, GALNT1, NMD3, B3GALT4, LIG4, GTF2F2, TRIP12, NAE1, PPP4R2, LYAR, BHMT, PVRIG, VPS26C, TRNT1, SPDYE2, UTP14A, BMS1, SMO, ANAPC7, CCDC120, PRDX1, FBXO45, SOS2, DKC1, UTP15, ZNF146, VPS26A, ELOF1, SMARCAD1, DDX52, NOPCHAP1, C1GALT1, DCAF10, RPAP3, DDX19A, CCDC22, LCLAT1, SLC4A11, PHF20, APEX1, MACO1, COPS8, AMBRA1, SRSF1, USP45, TRMT10A, PFDN2, PSMD10, VPS37A, WDR41, ARPP19, POP4, SELENOI, ZNF582, NAPG, NSRP1, LARP1B, MSANTD4, CISD2, LARS1, PPHLN1, TIPRL, MAP2K4, ZNF569, ZFAND1, RNF34, NAA25, SBDS, KPNB1, HNRNPC, SBNO1, NOL10, ST3GAL6, PNPT1, YPEL3, UEVLD, GPATCH2, TMED2, TM9SF3, ANAPC5, UBE2K, SRPK1, DNAJB4, BRAP, TMEM267, COA7, ACTL6A, ENY2, SNX4, SEC61G, TMEM167A, CSPP1, NAA50, HMGCS1, OTULIN, PARP10, CENPN, WAPL, IPPK, TTC27, TNS2, NSMCE2, MPHOSPH6, GAPVD1, LMF1, GMFB, PLG, CTR9, ZNF354A, MIER3, DCAF17, LEMD3, HNRNPH2, PAFAH1B2, KBTBD2, GOLT1B, USP37, EIF3J, CCDC12, VPS72, ALKBH8, PGRMC2, SCN4A, DPP7, ZNF644, GADD45G, PPME1, ACBD3, TYW5, WAC, BAG2, TEX30, METAP2, MRPL32, EXOSC8, C15orf62, WDCP, CCDC90B, SLC43A1, FBXO28, RPF1, HMGCR, EXOSC4, ZMPSTE24, CBX1, GK, RMP64, HNRNPDL, ZC3H12C, LRRIQ1, PPP2R2A, ZNG1A, RYK, GAR1, FAM135A, STK38, TRAPPC9, POLR3F, DR1, CYLD, LARP4, DHX29, SFRP5, NUP88, TAF9, WDR90, ZBTB33, MFAP3, VEGFB, GSKIP, SNRNP27, UFD1, DDX10, NPAS3, SUPT16H, RAB3GAP1, THUMPD2, USP14, ZNF431, GORASP2, WDR73, SHOC2, EIF3E, PSMA3, CMTR2, MMAA, MMGT1, ENOPH1, RTCB, NMUR1, PDRG1, CDK7, ZDHHC21, CCDC117, LRRC40, PPP2CB, RPRD1B, LYPD6, TECR, NPDC1, GEMIN5, BCCIP, AP1AR, ZCCHC9, HSP90AB1, PSMA2, HSP90AA1, RINT1, FAM3C, BTBD10, COPB1, RAB11FIP2, KATNA1, NME7, USP1, NFX1, TMX3, GNPDA2, ATR, NFYB, CHORDC1, CCT5, TMED7, PSMC6, STAM2, ANO8, TXNDC9, RAB5A, SALL2, CEP83, CHMP2B, CWF19L1, ODC1, XPO1, YES1, C11orf58, ZNF155, PRP4K, PRELP, PPP4R3A, RBM23, KLHL9, ST7L, POLR1C, CHML, CPB2, NGDN, SMIM12, TBL1XR1, ARL8B, ATL2, SPRYD3, TMEM170A, RB1, RRP15, ZIK1, MAP4K1, DUSP14, PRRT1, HNRNPA3, PRPF38A, RPL7, SUCO, ESF1, SLC25A32, RABGGTB, NUP153, VSIG10, MOSPD1, ZNF326, ENPP4, MTMR9, SLC44A2, UBL3, SLC17A7, RIOK3, PGGT1B, PLRG1, PCGF5, MINPP1, CDC123, RASSF4, LYSMD3, MED21, HNRNPA1, KLHDC10, BMI1, TRAPPC4, ASCC3, FAR1, C1GALT1C1, RAPGEF6, TMEM59L, LSM14A, PIBF1, PAK2, CCNC, DHX9, HARS1, CSE1L, CAV2, CUL1, UAP1L1, CCDC59, HDAC8, RPP38, MPHOSPH10, SMC3, COPB2, HPRT1, PDCD10, TCF7L1, TMEM33, SSBP1, MOCS3, DNAJB9, ELOC, RALA, ZDHHC8, UGP2, KLHDC8B, MTERF1, PHTF2, GPHRB, PLEKHA3, SNX25, TMCO4, NOL11, PRPS1, HSPA8, USPL1, ZNF614, SLC33A1, DRP2, TMEM41B, OR52R1, MRPL47, CYB5R4, HAUS6, PRELID3A, YPEL4, RANBP6, PGC, ANAPC1, HDAC2, TMEM263, INIP, SRSF10, KRR1, NSUN4, AIMP1, RAB6A, ERGIC2, COQ10B, MAPK6, RABGEF1, SULT1A2, CIZ1, TM2D2, CDC50A, CDC37L1, EIF4H, PSMD2, OR52K1, KLHL8, PDE4D, SERAC1, UTP11, CNOT6, ZNF329, SOCS4, ZNHIT6, ZC3H15, OTUD6B, TSNARE1, STIP1, RARS1, BAG3, SDHAF2, NUFIP2, AKIRIN2, DNAJA4, ZNF639, SLC25A14, LRP3, OR1J1, NUMA1, SMS, ZCCHC10, TIGAR, VAMP7, TFB2M, DHX36, TMEM184C, PPP1R36, FNTA, ERO1B, DDX46, ODR4, RBBP5, FAM221A, EBF4, RAB11A, ZNF845, SEC63, COPS2, SENP5, HUS1, SDE2, LIG1, EI24, WDR75, SERBP1, NSUN2, PSMC4, TUBGCP4, KPNA3, E2F6, ANKRD35, PSMD11, AGPS, SEMA4G, ZNF143, SNX7, SPRTN, ATG5, BLOC1S6, RMND1, RPS6KC1, PSMB1, RPIA, CD274, PSMA4, TBK1, PHAX, REM1, INTS13, USP8, FCRL3, SPDL1, RFK, KCNK5, KPNA1, M6PR, TERF2, POMP, PRELID3B, API5, ABITRAM, EIF2A, USP16, SH3GLB2, PDZD4, RO60, UBE2V2, ING3, ZFHX2, ZNF674, TXNL4B, RFC4, NAF1, DCTPP1, PHF20L1, DDX20, SYNCRIP, EMG1, TATDN1, CYB5R5, CYP4A11, QNG1, CANX, CLEC3B, EIF4G2, SYNJ1, TARDBP, KICS2, RPRD1A, ITCH, SET, THAP8, TAF13, RAP1A, JKAMP, SRP68, KBTBD8, LZIC, LHX9, TPD52L2, PABPC4, ZNF547, FARSB, FAM177B, RIOK2, PHAF1, STRIP2, STYX, UBQLN1, CHST14, PLEKHF2, DCTN4, FYTTD1, EFEMP2

Column: Table_1.xlsx-Supplementary_S1-Unnamed_2
Genes (2072): FGD1, TBCE, C2orf66, ALKBH7, PRKAB1, INO80D, PAF1, RFX2, AFTPH, GPR137B, MTM1, INTS3, TSLP, TMPRSS12, ALKBH4, CCNL1, ALDH9A1, CMKLR1, CNN3, ATP2B1, ZNF525, MUC20, SLC35A3, SERPINB9, INPPL1, TNPO3, IL22, CTBP1, BAG6, FAT1, ANKS1B, GOLGA6A, KIF13B, VSIG10L, ODF2, BMPR1B, MICOS10, CPSF7, SIRPG, PRKG2, UBC, FOXF2, UQCRH, MRPS7, PDE8A, GPR137, ABR, FAM24B, MRPL34, ZFYVE19, METTL26, PIK3C2G, G2E3, GARIN1A, NDRG2, PTCD1, TGIF2, THOC7, NUDT9, SLC6A4, CNGA1, OR10X1, ZFC3H1, ARL2, FSCB, DCTD, RSKR, TOMM40L, TMEM266, STRADB, RBCK1, PRSS23, MLX, BUD23, FAM81A, RHOQ, ALKBH5, LIMS2, MRPS16, DNAAF2, ZNF460, TYR, CEP15, RTL8C, TBCB, OR4C5, DCLRE1A, C15orf61, HIRIP3, WT1, TESMIN, DNAJB14, JMJD8, C6orf136, MCL1, USP5, COPS7A, OFD1, METRN, AGER, GOLM1, TYW2, MXD4, MMADHC, MOV10L1, TTC39A, GTF3C6, CCDC126, IDH2, ARFIP1, AGFG2, DEFA3, SSBP2, CYP2D7, LPCAT4, CFAP97, COX7C, JUP, PSMA6, RPUSD3, CIAO2A, DUSP3, NUDC, MRPL28, RAB40AL, NEDD8, SLC16A6, PTPRB, RFESD, ROMO1, FABP6, PTHLH, SSBP3, MRPL38, MRPS33, STX10, REC8, OR9H1, LRRC73, FBXW4, SPRY2, NAA30, IGSF11, ACP1, GRK5, ZCCHC3, DAGLA, RORC, ANKRD7, ADCK1, SLIRP, GRID1, VRK2, MRPL53, UBAC1, MRPL21, ODF2L, PDZD2, MAPK9, FDX2, NPIPB15, NTHL1, NODAL, H2AC25, PCGF6, GGA2, KLHDC8A, IDE, VANGL2, NAV3, GPS1, RANGRF, CCDC74A, AGPAT1, ABCB1, ARHGAP27, GZF1, EQTN, GCDH, NDUFA1, FBXO27, LGR6, COA8, UBE2R2, CNPPD1, ATP2A1, LRRC66, AMOTL1, FAM53C, KIAA0753, CORO6, SPACA7, PYCR2, HES1, PBX4, TRAF3, AKAP19, PPARA, MRPL20, PEX6, NTAQ1, SMAD2, FARP1, ATG16L2, ITIH4, FBXO6, GLRX5, DCTN3, ZNF157, ANTXRL, AK9, APOLD1, GALNT16, RNF217, CHAF1A, BSPRY, MRPL12, CHGB, NAXE, POLR2E, BGLAP, ANKRD10, MT-CO3, TRMT2B, CXCL8, MRM3, GLI4, DNAJC4, MICOS13, C19orf25, RDM1, ATP5PF, PTDSS1, ZBTB7C, NFKBIZ, MSANTD2, WDR62, TMEM132B, GPR176, ARID5B, MOG, PAK5, SLC5A1, RBX1, TBC1D4, SIRT2, SNTA1, SLC38A4, MCUR1, PSMC2, USP49, SBK2, SYT10, NDUFA7, ZNF771, VWCE, VN1R2, MRPL37, UBE2M, PLPP5, NDUFA11, DXO, LMAN1L, MRPS18C, ZNF747, PEX13, BEX5, STX8, NPFF, CHPF, PEBP4, FIBP, ELFN1, WWP1, TXN2, PNLIPRP2, AK7, FAM3A, SSTR5, CHRM3, SLC38A7, KCNQ1, TIPIN, EXOC1, IGSF8, PIR, FLOT2, MRPS18A, PLA2G2E, KRTAP19-7, NMRAL1, ZNF486, LPAR5, ABCB8, SUPT4H1, C1orf115, DLAT, NCEH1, EMC4, GYS1, NOL3, RBM18, VTI1B, KRTAP20-3, PIP, PMAIP1, CCNH, TCF20, ACOT13, PLD6, MRPL2, SHLD1, HDC, SRRM1, EPS15L1, VPREB1, IFNA5, COA3, SMTNL2, TUT7, DSCC1, BHLHE40, LSM5, IGFBP3, IPO13, ILK, SAR1A, CIB1, MIGA2, ASIP, FAM78A, SIRAL1, EBAG9, SPAG4, SMDT1, MBIP, CHMP7, MRPS11, CCDC92, PKM, NUBP1, KANSL1, VPS25, EGR2, MCRIP2, KLK3, PLAAT3, SACK1F, TMEM161A, FAM76B, EIF3H, RSAD1, RNF128, CLCN2, PRODH, PGAP1, SRSF7, IMPA2, CMC1, GPRC5B, WDR12, CHCHD3, MRPL58, TDRD5, GPR161, OXLD1, STH, LAMTOR5, GDF15, SIX5, TMEM186, ZNF611, DYNLL1, WIF1, LETM2, RIMKLA, NUDT16L1, SLC25A3, RPAP1, TAS2R42, CHN2, PTPA, SNRK, HOOK3, PRRC2C, ENAH, CYYR1, GLUD2, DERL3, MED11, ABCG4, ASZ1, GSR, UQCRQ, ADCYAP1R1, MAL, APOBEC2, OR8J3, WFDC6, AARSD1, OR1E2, HAGH, BTG1, KARS1, DHRS9, DDHD1, GRIP2, RAB5B, PELI1, SOD2, FOS, VBP1, TCP11L1, FLNB, CH25H, PRRC2B, ASPG, PANX3, GPN3, BMAL2, ANTKMT, MRPS5, TMEM40, KIF1C, NDUFB9, WDFY1, SCGB1D2, SNRPD3, CSNK2B, CAPN10, RALGPS2, CHKA, DLX5, NRTN, BIK, SARM1, CYCS, IKZF4, DNASE1L1, OR11G2, OR7D2, TMEM63C, RNF208, SAT2, MDH2, SLITRK2, PLPP3, MTA1, ADAMTS14, AKAP12, RGS21, USE1, PLA2G12A, VIPR2, MRRF, PERM1, PZP, NDUFB11, SLC30A3, MIMS1, BMP2, ARHGAP10, PAPPA2, STRIP1, SLC25A10, ARL14, MAP3K10, TLE5, GPRC6A, HGD, MB21D2, DVL3, SMG5, ATP5MC1, KLHL21, CSRP2, RAD21L1, RAD51C, SPRY4, TBC1D15, PANK4, RIMOC1, CLEC11A, MAEA, SEMA6C, TMEM141, PRDX3, PLD5, PDCL2, POMC, MRPL51, CERS5, ATP5MK, COXFA4, MITF, LSM3, SNIP1, MED25, COPZ1, SCAND3, ATP5MF, MIB2, NDUFB3, CA14, BPGM, PGM1, STK24, H1-2, HDHD5, MED29, RAB1B, MAP1LC3B, TEX261, NDUFS6, PPP1R3B, PSMB5, MINK1, POFUT2, PMVK, ALDH1L1, KRABD5, RGSL1, OLA1, DEFB105A, TNFRSF10D, COX6C, RUSC1, HDX, NPIPB3, TSPAN5, MRPS34, GPR155, CSNK1G1, UTRN, LRRTM4, NDUFB1, RARS2, SPRED2, UCK1, RPL10L, SYCP2, TESC, CHCHD10, CRAT, ZHX1, POLR3C, SPOCK1, ELAC2, CAND1, SLFN14, BRINP2, MCRS1, STUB1, CSTL1, ART5, CARD8, PPBP, FKBP3, HYCC2, EP400, SELENOW, C6orf89, SCN1B, KIF17, IDO2, ATG2A, AK3, SNX19, UBE2I, COMMD7, PTCH1, TUFM, ZNF396, TENM4, SRSF11, SWAP70, UCP3, TMEM268, UBA6, CA11, NGRN, CLDN5, FITM2, ZNF660, BTG2, SPINK14, YAP1, NDUFB8, NCOR1, CHDH, PSMD6, LY6G5B, SLC25A25, CALM3, ZNF789, NDUFB7, HCFC1R1, SUPT5H, PRDM8, PICK1, MRPS22, KCNIP4, ECH1, ARL5C, CDKN2B, COL10A1, ADAMTS6, FAM167A, RAP1GAP2, POLRMT, TMEM187, CTNNB1, ZNF367, TAS2R40, MAP4K5, CD244, B4GALT6, HDHD3, SNRNP35, CALML6, HPR, SMURF2, PCDH11Y, L3MBTL4, PPM1J, PARG, CRIPTO, MROH9, FIS1, KRTAP6-2, PDE4A, BICD1, SPG7, SLA2, NCR3LG1, INVS, INPP5F, WDR24, KCNH2, SHARPIN, KLHDC3, SNX17, CCDC106, NFATC2, TMEM223, BAD, NRG3, P2RX1, RILPL1, PSMC5, SRSF6, TOMM22, POFUT1, NUBP2, KLHL30, EPN3, INPP5B, ARHGAP44, UBQLNL, PILRB, CCDC69, UBL4A, RBM39, VPS37B, DPP8, KRTAP13-1, CTNNBIP1, C22orf39, ATAT1, APOA5, FAM234A, SNRPC, PARK7, PHPT1, TNFRSF19, RIPOR3, SMYD1, COX10, NDUFB2, CIAO3, HEXIM2, RAB43, RTN2, USP44, PIWIL2, RGS9, PSMC3, THAP12, EDF1, HAX1, ARID3B, PRR20A, NOP9, PRDM16, TMEM160, KANK2, YIPF3, NTPCR, FAABTP, PIK3R6, ZNF26, UQCR11, POC5, FILIP1L, ZFP36, BECN1, STK4, SHISA4, ZNF597, SMAD9, BAG4, C10orf53, SP1, P3H2, FAM131C, ABHD12B, PPP2R5D, RITA1, BCL7C, ACAA1, METTL21A, REG1B, KCNIP2, HDDC3, STIM2, LAMTOR4, ZNF679, UGT2B15, SMARCD3, PCYT2, WDR45, MYL7, MAP4K2, MTX2, EOGT, TMEM167B, NAA38, JAG1, REV3L, STK11, MCM8, VN1R5, ZNF280C, MUL1, ANKRD50, MVK, CISD1, OR4A15, KCNH6, HSD3B2, DBI, POMGNT1, NDUFB10, RAB35, NKIRAS2, ASB12, KRT27, CLEC2A, MAN2A2, PLA2G5, SUGP1, EGR3, MEGF8, MLEC, UBL5, PHC1, METTL23, MYL4, REEP5, RGR, PRPF3, RANBP3, RNF32, C7orf25, DNAL4, TMEM53, DMRTA1, SMOC1, UBE2B, ATP5F1E, SMG1, COL6A5, FBXO48, RPUSD4, PGP, PREP, INPP5J, WNT2B, PSMD13, TIMCC, SBK1, PYGM, CKB, TTC29, ARHGAP22, MSRA, NDUFV1, RND1, RETN, ATP2A2, H2BC18, ESM1, TENT5C, CHST11, GPT, FOSB, H4C5, PURA, MPP2, EXOC2, EEA1, MED30, ZBTB8B, SSNA1, IDH3B, MYL9, GLDC, TRMT10B, STK36, IL1RAPL1, UQCR10, EIF4G3, CSNK1G3, NDUFA2, SEZ6L2, KRTAP10-3, NDUFS4, PCDH11X, BTBD2, MEIOB, VPS4B, ARFGAP2, GPSM1, PTP4A3, PHACTR1, DCTN1, CC2D1A, AK1, TOMM7, ACAP3, OGDH, SYT16, ANKRD9, KRT10, UBXN6, LSM4, NFKBIL1, ATP5PO, PPP2R3B, ARFGEF2, RS1, RNF175, ADGRA3, PIN4, ADGRB3, CCDC167, TTC7B, RGS9BP, HOGA1, CIBAR1, TRIM16, RAB33A, PGAM2, SLC41A2, SFXN5, COG2, PKN1, MTCP1, GTF2A2, LYSET, RGL2, NINJ1, POLM, PRXL2A, PIGF, G6PC3, CCDC148, NIF3L1, NDUFA3, MYH2, OR2AE1, NAA60, DNAAF4, CHCHD5, MRPL24, SEMA4D, NOA1, NDUFAF6, AP4M1, AP3S1, CHID1, FLYWCH2, MRPS15, GPANK1, PPP1R13L, DAG1, AMDHD1, TMEM129, LZTFL1, SIRT4, UBE2Q2, HCN1, AHCYL2, KRT37, MRGPRX3, NLRP8, HAND1, SYNGR1, TMED1, CRISP3, ABCC12, GMCL2, ACSM3, MRPS17, TBCA, AGAP2, APOD, AGRP, ECSIT, ABCA10, CCR7, AP5S1, ADAM11, MS4A1, FAM162B, STARD10, HSD11B1L, ZSCAN2, COPS5, IMMP1L, KGD4, SLC2A3, KHDRBS1, PPIF, MZT2B, KBTBD13, SPATA24, KAT2A, PPM1L, QRSL1, ABCD1, ERCC1, ZNF688, CHRNA3, WDHD1, CYP4F3, DDT, PTPRCAP, CYP2E1, ATP5MJ, SLC13A1, PER2, BDKRB2, OR51I2, KRTAP3-3, PRDX5, GNG11, ZNF408, FAM229B, HMBS, CALCOCO2, DICER1, LMO1, SPATA13, ZNF207, ATP10D, ADAT1, DCAF11, PTGES2, ATP5F1C, PABIR1, RUVBL1, KIF7, RPP14, AKR1C8, MRPL44, SDR39U1, BPI, TMCC3, RAB11FIP4, PABPC1L, ELP6, PACSIN1, PLEC, ETFB, CHADL, PLCD3, TST, LATS1, G6PC2, SPAG7, EEF2, RABL2A, RPUSD2, SULT1E1, NUDT8, SUV39H1, RNASE12, FRMD3, TRIM61, GNB4, SYNDIG1, MS4A13, WDR54, ATP23, SORCS1, TMEM120A, COG1, NIPBL, CMAS, DLEC1, ACSS2, DOP1B, IER2, TAS2R60, CA8, ZNF700, IL6, IRAK1BP1, NDUFS7, FANCG, FER1L6, LRRC15, FBXW5, EEF1A1, SC5D, ACY1, PDXP, SMG6, TBX2, PLCL2, RBIS, LTAP1, ZNF142, BOLA1, PLS1, ELAVL2, PLGRKT, ZNF783, H2AC1, OR4X2, CIB2, FAT4, AZIN1, POLR2I, EIF3G, ZNF430, PPP6R2, TTC19, FIP1L1, TXNRD2, CADM4, NEUROD6, HACL2, CUEDC2, GRIK3, LYPD1, HNRNPH3, PRAG1, BOLA3, CHCHD4, CCDC85C, TACR3, HEXIM1, NUP54, MOB1B, COX4I1, LPAR2, MRPL35, ANKRD30BL, DZIP1L, PDCD2L, DCDC1, PXMP2, KLF4, IL22RA2, EIF3K, ZNF397, OR1E1, GARRE1, PTPRZ1, PCTP, IGF2BP3, SLC25A46, KATNIP, CYFIP2, FDXR, YWHAE, PPARGC1B, COX20, FUBP1, S100A13, ZNF114, ENDOG, ETV5, CAV3, GUCY1A2, MMACHC, ASAP3, RNF5, CPLX3, PPM1A, ZCCHC7, PRRG1, ISG20, OXSM, TRIM4, CLN8, C19orf53, SREBF2, BAIAP2, METTL5, STOML2, MYL6B, MPND, ZNF511, PEX11A, GGT1, LYSMD1, NELFB, EHF, SLC25A17, SAMD7, PIGX, GPR15, GSDMC, UNC119, DENND2B, RBP5, DEFB106A, PPDPFL, TRMT9B, RHOT1, INHBA, SIVA1, MRPL41, MAP3K2, SYPL1, UNC13D, COXFA4L2, NDUFA6, PIK3CB, APH1A, CALD1, CTDSPL2, SLC26A6, LONP1, ETNK1, SLC2A14, MRPL50, ROGDI, PIGS, CFAP20DC, ZNF70, L3MBTL3, ADAM7, KIF20B, WDTC1, TTC17, PTPN5, CTNND1, MRPL42, MMP11, R3HCC1, NELFA, ZNF107, SOWAHC, TMC6, SLC33A2, TSC22D1, ZNF300, CCR10, WASHC1, RNF11, AKAP10, COX7B, TSEN2, KLHL23, UBE2D4, EMC3, VPS28, CABYR, C4BPB, PHLPP2, C1orf198, RGS16, MAPK8IP1, SLC49A4, CATSPER3, SUCLG1, POLR2F, MIX23, POLQ, CMKLR2, MYPOP, PDCL3, TULP3, CINP, RAMP3, HIGD2A, RNF123, CCNY, OR5B3, LYPLA1, HAO2, EXPH5, PRICKLE4, TTL, COX5B, FBH1, OPLAH, CLC, LAMTOR2, PRDM6, KAT8, OR51E1, NTN1, TBX19, TRPC6, COMMD4, CITED4, HBA1, ECI1, ZNF319, GABBR2, ZNF530, MAK, HLA-DRB5, STC1, DAAM2, KCNH5, CCM2L, CDK18, CD82, GNRHR, HTN1, LPP, TMEM245, AKR1B1, HADHA, TIMM17B, PAIP1, ACOT8, CDK5RAP2, OR2AK2, POLR3K, SH3RF2, POMGNT2, SNX3, TRIM48, RTCA, ATF7, ZFP57, USHBP1, BTAF1, ACYP2, UCKL1, SPO11, LIMS1, GPR157, FXN, GNGT1, STMN3, FHIP2B, CARS2, ACTR3C, KRT40, EPN2, ARL13B, SCAMP3, FASTK, ZNF311, ASCC1, C1orf122, CAB39, DYNLRB1, NUDT14, VDAC1, TYW1, PIK3R2, BTBD6, SMPD1, P2RY8, MYH14, ANAPC15, COQ10A, BMX, GLS, TAS2R3, COPS9, DEFB107A, PTPRT, CYP4F11, BPY2, S1PR4, ACTA2, CPTP, TEX264, ERCC6L, DIP2C, SLC35B2, TLE2, FRRS1, ACAA2, SPC24, F8, HIGD1B, GRAP2, PALD1, FBXO46, GPX5, POLR2L, SUSD4, TMUB2, TTC9, ARMC9, TMEM205, IFNL3, PRDX2, MORN2, TBX22, PRG4, NCKAP5L, LSM1, CCDC57, RDH14, HDAC6, MAP2K7, NPBWR1, PEX14, CRHR2, TMEM38A, USF2, EEF1AKMT1, ASPSCR1, NFAT5, RAP1GAP, RMI1, TMEM229A, OR8H1, TSLIG1, RABL2B, IL17RC, SUPT3H, SFSWAP, H2AJ, FGL1, TBC1D14, MACROD1, LAMP3, MFSD6, IPO11, TRNP1, FOXO4, WRN, TFPT, DDA1, ARF5, RUNDC3B, PADI4, CERS4, ARID5A, GPATCH3, AURKC, COX6B1, APPL2, NMS, C3orf62, THSD1, EOLA1, PIP5K1B, HADHB, SPR, KCNAB2, EBP, NBL1, SYT13, CRACR2B, CARMIL1, MORC4, BCKDK, PCIF1, MAN1A2, SS18, STAT5B, SIN3B, LSS, FAM124B, PHB1, GIMAP1, MICAL2, WDR83, F13B, DUOXA2, NT5C2, RHBDD2, NABP2, GRIA4, SYNGR2, DNAJC11, PLVAP, TACO1, TRPM6, SLC5A8, HMGCS2, BAIAP2L1, ANKRD39, OCEL1, PLA2G4F, OR2B11, OPN5, DNAJA3, MIF4GD, GJA4, ELF1, GNPAT, GPRC5D, UBE4B, PRKAG2, HPCAL4, MTLN, ROCK1, NDUFA13, MGAT4B, ERN1, OR4M1, DUSP6, RELL1, DGCR6L, FER, VPS26B, IL2, ULK3, SLC35A1, FPGS, NHERF2, GDE1, TMCO2, CFAP91, HRCT1, KIAA1549L, HYAL1, NAPA, GADD45A, SLC35B1, NDRG4, SLC25A42, SPMIP7, FAM131A, PLEKHH3, TAB2, ABCB9, MAPK12, PRPF31, ANXA10, ELP5, ABLIM1, DNAJC17, DNAJC27, APOL2, OR4A5, GID4, PPIL1, HAPSTR1, DHPS, CABP1, LENG8, ERI3, TMEM185A, PIGG, TRMT61B, SPACA1, KRT2, IRAK2, S100A7A, ZNF557, ZNF140, TPM2, RHEX, DEXI, BEND6, RGS2, RFX8, TIPARP, FAM171B, DHCR7, STX6, OR1S1, PHACTR3, PTH1R, ADARB1, PTAR1, C1orf56, PMF1, OTP, PLK3, AP5M1, DCXR, GMPR, DPP4, VPS9D1, NDE1, CDC14A, MKKS, HELZ2, CCDC28B, NMUR2, PDCD5, NDUFV2, BABAM1, MZF1, COX5A, KNG1, SMC4, DGAT1, MRPL13, TMEM168, MAD1L1, TAS2R8, TECTB, TRMT5, ARSF, ZNRF1, ADAMTSL2, AMER2, NIPAL3, UNK, LGALS2, NDUFAB1, TMEM88, NDNF, HEY2, ACTR1B, NDUFS8, PCP4, PINK1, BMP15, TGFB2, AIF1L, GET3, MRPS31, DUSP1, UBE2E1, DYM, RAB29, COQ8A, MRPS18B, SPN, FKBP2, SOX4, KIF21B, TMEM109, SFI1, CARD18, ELOVL4, C6orf141, TAAR2, ABHD8, NUDT16, VWF, PPIP5K2, CHRNA6, WNT8A, MSMB, MYRFL, CUTA, PHB2, SURF1, ERBB3, HDAC5, UQCRC1, KLK14, TMEM63B, LRRC52, NFKB1, DIRAS1, SIRAL2, PACS2, MTFMT, KIAA1217, CFAP300, ZC3HC1, UBA5, LRSAM1, XTBD1, TAL1, PTDSS2, SAR1B, GPD1L, MTIF2, NR1H4, DENND4A, TRIM49, LDHC, FBXW8, PARP1, ZBTB22, FAF1, ZNF841, GLRA2, SLC41A1, TOM1, FAM186B, EIF1B, ADGRL1, SLC25A38, PPP1R10, DISP3, ACADS, MAP2K2, ULK1, ACSM1, MTIF3, SKIC2, TEX2, NDRG1, ATXN7L3B, KRTAP19-2, NOL4L, ARL6IP4, CDC34, ADAMTS16, CCDC88C, TMEM65, LACTB, MMS19, GJB2, MAP3K7CL, DOLK, PTGS2, REPIN1, CCL16, PRORP, MRGPRX4, CPT1A, COX8A, SP2, HAUS3, DNPEP, ST6GALNAC4, ADK, RILP, PARP16, PAM16, MICU2, FAM133B, ZHX3, SLC25A21, MEIOC, SEC62, UPP2, TJAP1, PARL, ADORA2A, NARF, RHAG, AURKAIP1, BOD1L2, HSPBAP1, THUMPD3, PRRX1, UQCC3, RDX, TIMM23, PRPS1L1, CCDC158, PTK7, ACSL1, CHST9, ANKRD30B, TBC1D13, ABLIM3, MOSPD3, OR4L1, CTNNBL1, ZNF768, LSAMP, PPP1R13B, GSTM3, GLYATL1, SFPQ, ZNF696, CACNA2D3, MRPL48, TCEA1, CSTF2T, SKIDA1, CGA, TPTE, SFXN4, MRPS24, CD300LG, AKAP3, HDDC2, CNOT6L, NRDC, RASGRP2, AMER1, XYLB, PPFIBP1, NEURL2, PNLIPRP3, CACNB2, COPS6, MRPL23, HBA2, KLF7, ST6GALNAC1, ARSJ, STK25, CSRNP1, SERPINA7, GPAA1, CAPNS1, MOB2, PSME1, AKT2, PABIR2, AQP4, OR4K5, PABPN1, TMEM192, EGR1, SEC31A, HLA-DQB1, MFAP3L, INPP5E, KMT2E, CDIPT, SMCO4, SV2A, MRPS28, PFN2, HIF1AN, CCDC82, SGSM3, LRRC9, CEMIP2, ANAPC11, IER3, MAMLD1, THEM4, ATP6V1E1, TMEM9B, GPATCH2L, ANKRD12, EGF, SREK1, IRF2BP1, INSL4, POLR2J, LRRN1, BMP7, PCYT1A, COX17, RNF43, HCRTR1, MIEN1, SEC22B, CAPZA2, UNKL, PSMD7, DMAC2, NIT1, PLEKHJ1, SNX9, MEAF6, FDX1, OR1J4, ZDHHC11, RRAGA, PRKACA, ATP5ME, EMC9, TRAIP, CXCL1, NFE2L2, TOGARAM2, TSPAN16, FLYWCH1, AGBL3, ARSD, ADAMTS7, ATG4A, SLX9, ATP5F1D, ALDOA, HSD17B10, LRRC75A, SPATA22, GLRX, BRSK1, TMEM130, ZMIZ1, PPP2R2D, SYNPO, ERC2, SLC25A37, APPBP2, THAP7, FAM9A, SLC25A23, PREB, TSR3, COX16, VAV2, OGFOD2, CYP3A43, RGL3, LIPF, TIMM8B, PIK3C3, POLR2C, OPTN, MAP1LC3A, ISLR2, MRPL11, NSA2, ABCC5, FGF13, DCAF4L1, ST8SIA6, TRAP1, TPTE2, SUMO1, C11orf68, ISCA1, EPM2A, PPP2R5C, RIPOR2, IGFBP2, COQ9, RABL6, HDGFL3, CYC1, HCN2, LUZP2, MTMR12, GRB10, SLC35G1, CFAP144, MAP7D1, SEMA3G, NHLRC2, MCAT, CD58, NUDT22, TSEN15, CLPX, GKAP1, VPS18, NDUFV3, MUC15, ZNF266, METTL25B, C2orf80, TPI1, CDH24, INPP5A, NFU1, TADA3, PTPRK, MRPS26, STAC, FANK1, TRPT1, NDUFC1, PACRGL, IRS1, ZNF358, PNKD, RAB11FIP1, GIPC1, IL5, LTF, AUTS2, FAM120A, DPY30, PEX39, THEM6, CAPZA3, MIER1, GCSAM, FRG2C, SOCS5, RTN3, UQCC2, TMEM203, MFF, THAP11, ITPKC, KPTN, TCF12, RBM25, MTCH2, POLDIP2, NFKBIA, COX7A2, AGO3, ZBTB46, MRPS25, ZDHHC4, NFYA, HEXD, MED9, MRPL57, DNAH10, ZHX2, TMEM139, GKN2, KCNMB4, RPE, ZNF703, TIFA, GUCY1B1, GFER, HCN4, ECI2, RNPEPL1, AKT1, NKIRAS1, PSG3, C1QBP, ACADVL, KLHL32, GYPC, AHI1, PPP1R14A, TAAR5, BCL6B, B3GALT2, ADRA2B, OR1L3, PDE6B, ADNP, NOMO3, CRLS1, GGPS1, NTMT1, APCS, GON7, IQCB1, LUC7L, TRIT1, RNF113A, PCNX1, BCS1L, ELSPBP1, H1-1, CEP250, ANKLE1, MRPL33, CPVL, TMIGD1, WNT7B, LIMS3, SNU13, ERBB2, SF1, ARHGAP21, ZSWIM9, GTPBP8, ZNF414, ZAP70, RECQL, EFCAB14, LSM10, GPRC5C, MRPL15, KCNK6, ADD1, PIGQ, RFPL3, OR9G4, THOC1, PDE8B, KCNQ4, AGT, APEH, SPSB4, TIMM13, CDC42SE1, CFAP43, PRADC1, ANXA11, CHCHD1, UQCC5, UBE2E3, ZFTRAF1, MRGBP, MAP6D1, TMEM121B, DYNC2I2, TCEAL3, SCTR, NR4A3, UHRF2, CCDC81, ZNF268, UGT2B28, OR52A5, PSMB6, COPA, SUMO4, JRKL, LRRC28, IL20RA, MRPL22, GTF2B, PDK2, CUEDC1, NKAIN3, NDUFB6, KRABD2, KLHL35, DYNLT4, CXCL2, THAP4, SERTM1, DDX11, ETFDH, CELSR2, FNBP1, RAD23A, ASIC3, DAB1, CATSPERG, KCNMB1, RASD2, TMEM126A, AMN1, GPIHBP1, FDXACB1, CCNA1, SLC9A6, B3GNT5, RAPGEF5, HNF1B, NUDT15, TXNL1, ZNF32, DHRS7C, ANO6, OR5T2, TP53TG3, KLF14, ATP5MC3, ATP6AP2, SERPINB6, KLHL31, FAHD1, BCL11A, ERBIN, SUGP2, PSENEN, TRAPPC12, TMEM134, GUCD1, MAD2L1BP, TSG101, OTUB1, TTC31, PPP2R2C, DAP3, TWSG1, SLC43A2, ATMIN, KRTAP7-1, CCDC9B, BCAT2, SNRNP25, HECTD2
